Paper: PMC12302629
Source: Rummagene, which extracts columns of genes from supplementary tables. Genes are given as human symbols even where the study used another organism, and not in the table's order.

Column: ADVS-12-2502711-s001.pdf-7-C6
Genes (7): C12orf57, C3, C4A, C5, C6, C7, C9

Column: ADVS-12-2502711-s001.pdf-7-C1
Genes (6): C2, C3, C4A, C5, C6, C7

Column: ADVS-12-2502711-s001.pdf-7-C2
Genes (6): C2, C3, C4A, C5, C7, C9
